Gene lists read by software from the paper's tables and supplementary files (Rummagene). Names were converted to human gene symbols, whatever the organism studied; row order is not kept.

Genes (5): FTH1, MAP1LC3B, GAPDH, ATG7, HMOX1
Column: PTR-38-5901-s001.docx-0-Primer

Paper: PMC11634822
